Paper: PMC5834484
Gene lists read by software from the paper's tables and supplementary files (Rummagene). Names were converted to human gene symbols, whatever the organism studied; row order is not kept.

Column: fimmu-09-00350.nxml--Conventional_DCs_1
Genes (10): CD4, CCR7, BTLA, CLEC7A, CLEC6A, CX3CR1, PTPRC, THBD, CD14, FLT3

Column: fimmu-09-00350.nxml--Conventional_DCs_2
Genes (8): PTPRC, CD14, CD24, IL3RA, NRP1, BTLA, BST2, CD4
